Source: Rummagene, which extracts columns of genes from supplementary tables. Genes are given as human symbols even where the study used another organism, and not in the table's order.

Genes (6): IL6R HAX1 ATP8B2 NUP210L CFAP141 UBAP2L
Column: ab-24-0046-Supplementary-Table-1.pdf-0-Unnamed_0; ab-24-0046-Supplementary-Table-2.pdf-0-Unnamed_0

Paper: PMC11366516
